Paper: PMC9077853
Source: Rummagene, which extracts columns of genes from supplementary tables. Genes are given as human symbols even where the study used another organism, and not in the table's order.

Column: 12885_2022_9616_MOESM1_ESM.docx-0-Ensembl_ID
Caption: TaqMan probes designed for mDMRTA2 as well as ACTB were included in Supplementary Table S**1**  Additional file 1
Genes (333): ABCB1, ABCC6, ABCC8, ACAT2, ACTB, ADAM12, ADAM32, ADAMTS1, ADAMTS15, ADAMTS8, ADPRH, AGRN, ALDH1A3, ALPL, ALX4, AMH, AMZ1, ANKRD18A, APBA1, APBA2, APC, ASCL2, ATM, AXIN1, BARHL2, BCAR3, BCL2, BMP1, BMP2, BMP3, BNC1, BNIP3, BOLL, BRCA1, BRCA2, BRMS1, CADM1, CALCA, CAPZB, CASP8, CAVIN3, CBR1, CBR3, CCNA1, CCND2, CD2, CD34, CD44, CD8B, CDCA2, CDH1, CDH13, CDKN1C, CDKN2A, CDX2, CFTR, CHAD, CHD5, CHEK2, CHFR, CIDEB, CIT, CMTM2, CNTN5, CNTNAP2, COX20, CPT1B, CRYBG1, CST6, CTSZ, CXCL12, CYP1B1, CYP26C1, CYTH1, DAB2IP, DAP, DAPK1, DAPK2, DAPK3, DCC, DDAH2, DISP3, DKK1, DKK3, DLC1, DLEC1, DLX1, DMRTA2, DNM2, DRD4, DRG1, DUOX1, DUOX2, EDNRB, EFEMP1, EGFL7, EID3, EMP3, ENG, EPB41L3, EPCAM, ESR1, ESR2, EVX1, EVX2, EYA2, EYA3, EYA4, FABP3, FADD, FBN2, FGF12, FGFR3, FHIT, FOXA2, FOXE1, FOXF1, FOXI2, FOXP1, FOXP4, GALC, GALR1, GATA3, GATA4, GATA5, GDF10, GDF7, GDNF, GFRA1, GNAL, GNG4, GP1BB, GPC5, GREM1, GRIK2, GSTP1, H4C6, HIC1, HLA-A, HLA-B, HORMAD2, HOXA1, HOXA10, HOXA11, HOXA2, HOXA5, HOXA7, HOXA9, HOXC9, HS3ST2, HSD17B12, HSPB6, HTR1B, ICAM1, IFFO1, IGFBP3, IL10, IL20RA, IRF2, IRF7, IRX2, ITGA4, KCNAB3, KCNH5, KCNK9, KIF1A, KLK10, LAMA3, LAMC2, LHX2, LHX4, LITAF, LY6G5C, MACROH2A1, MAGEA1, MAGI2, MAL, MAP1LC3A, MAP2K3, MARCHF11, MCIDAS, MDFI, MEIOC, MEIS1, MEOX2, MGMT, MLH1, MLH3, MNX1, MSH2, MSX1, MSX2, MT1A, MT1G, MT3, MTHFR, MTSS1, MYO18B, MYOD1, NDRG4, NISCH, NKAPL, NKX2-6, NKX6-2, NNAT, NPY, NR2E1, NRCAM, NRIP3, NTRK3, OCLN, OGG1, OLIG1, OPCML, OR2I1, OSR1, OTX1, OXTR, PAX5, PAX6, PAX8, PCDH10, PDE9A, PDX1, PENK, PER1, PHOX2A, PITX1, PITX2, POPDC1, PPP1R13L, PRDM14, PRKN, PROCA1, PRRT1, PTEN, PTGER2, PTGS2, PTPRF, PYCARD, RARB, RASL11A, RASSF1, RASSF10, RASSF2, RASSF5, RASSF6, RASSF8, RB1, REC8, RFX1, RGS6, RNF39, RPRM, RPS27L, RSPH9, RUNX1, RUNX3, SALL3, SATB2, SCGB3A1, SDC2, SDCCAG8, SEC31B, SEMA3B, SEPTIN9, SERPINB5, SFRP1, SFRP2, SFRP4, SFRP5, SHANK2, SHH, SHOX2, SIAH3, SIM1, SIM2, SIX1, SIX2, SIX3, SIX4, SIX5, SIX6, SLC29A1, SLC32A1, SLC38A10, SLC5A8, SOCS1, SORCS3, SOX1, SPAG6, SPATA32, STAT1, SYNE1, TAC1, TACC2, TAF7, TAFAZZIN, TBX5, TCF21, TERT, TFAP2A, TFAP2E, TFPI2, TGFB2, TGFBR2, TIMP3, TLX1, TLX3, TMEFF2, TNFRSF10A, TNFRSF10C, TNFRSF10D, TNFRSF21, TTC6, VAV2, VIM, WIF1, WRAP73, WSCD2, WWOX, ZAR1, ZFP42, ZIC1, ZIC4, ZIC5, ZMYND10, ZNF154, ZNF415, ZNF566, ZNF577, ZNF677, ZNF814

Column: 12885_2022_9616_MOESM1_ESM.docx-0-Gene
Caption: TaqMan probes designed for mDMRTA2 as well as ACTB were included in Supplementary Table S**1**  Additional file 1
Genes (332): ABCB1, ABCC6, ABCC8, ACAT2, ACTB, ADAM12, ADAM32, ADAMTS1, ADAMTS15, ADAMTS8, ADPRH, AGRN, ALDH1A3, ALPL, ALX4, AMH, AMZ1, ANKRD18A, APBA1, APBA2, APC, ASCL2, ATM, AXIN1, BARHL2, BCAR3, BCL2, BMP1, BMP2, BMP3, BNC1, BNIP3, BOLL, BRCA1, BRCA2, BRMS1, CADM1, CALCA, CAPZB, CASP8, CAVIN3, CBR1, CBR3, CCNA1, CCND2, CD2, CD34, CD44, CD8B, CDCA2, CDH1, CDH13, CDKN1C, CDKN2A, CDX2, CFTR, CHAD, CHD5, CHEK2, CHFR, CIDEB, CIT, CMTM2, CNTN5, CNTNAP2, COX20, CPT1B, CRYBG1, CST6, CTSZ, CXCL12, CYP1B1, CYP26C1, CYTH1, DAB2IP, DAP, DAPK1, DAPK2, DAPK3, DCC, DDAH2, DISP3, DKK1, DKK3, DLC1, DLEC1, DLX1, DMRTA2, DNM2, DRD4, DRG1, DUOX1, DUOX2, EDNRB, EFEMP1, EGFL7, EID3, EMP3, ENG, EPB41L3, EPCAM, ESR1, ESR2, EVX1, EVX2, EYA2, EYA3, EYA4, FABP3, FADD, FBN2, FGF12, FGFR3, FHIT, FOXA2, FOXE1, FOXF1, FOXI2, FOXP1, FOXP4, GALC, GALR1, GATA3, GATA4, GATA5, GDF10, GDF7, GDNF, GFRA1, GNAL, GNG4, GP1BB, GPC5, GREM1, GRIK2, GSTP1, H4C6, HIC1, HLA-A, HLA-B, HORMAD2, HOXA1, HOXA10, HOXA11, HOXA2, HOXA5, HOXA7, HOXA9, HOXC9, HS3ST2, HSD17B12, HSPB6, HTR1B, ICAM1, IFFO1, IGFBP3, IL10, IL20RA, IRF2, IRF7, IRX2, ITGA4, KCNAB3, KCNH5, KCNK9, KIF1A, KLK10, LAMA3, LAMC2, LHX2, LHX4, LITAF, LY6G5C, MACROH2A1, MAGEA1, MAGI2, MAL, MAP1LC3A, MAP2K3, MARCHF11, MCIDAS, MDFI, MEIOC, MEIS1, MEOX2, MGMT, MLH1, MLH3, MNX1, MSH2, MSX1, MSX2, MT1A, MT1G, MT3, MTHFR, MTSS1, MYO18B, MYOD1, NDRG4, NISCH, NKAPL, NKX2-6, NKX6-2, NNAT, NPY, NR2E1, NRCAM, NRIP3, NTRK3, OCLN, OGG1, OLIG1, OPCML, OR2I1, OSR1, OTX1, OXTR, PAX5, PAX6, PAX8, PCDH10, PDE9A, PDX1, PENK, PER1, PHOX2A, PITX1, PITX2, POPDC1, PPP1R13L, PRDM14, PRKN, PROCA1, PRRT1, PTEN, PTGER2, PTGS2, PTPRF, PYCARD, RARB, RASL11A, RASSF1, RASSF10, RASSF2, RASSF5, RASSF6, RASSF8, RB1, REC8, RFX1, RGS6, RNF39, RPRM, RPS27L, RSPH9, RUNX1, RUNX3, SALL3, SATB2, SCGB3A1, SDC2, SDCCAG8, SEC31B, SEMA3B, SEPTIN9, SERPINB5, SFRP1, SFRP2, SFRP4, SFRP5, SHANK2, SHH, SHOX2, SIAH3, SIM1, SIM2, SIX1, SIX2, SIX3, SIX4, SIX5, SIX6, SLC29A1, SLC32A1, SLC38A10, SLC5A8, SOCS1, SORCS3, SOX1, SPAG6, SPATA32, STAT1, SYNE1, TAC1, TACC2, TAF7, TBX5, TCF21, TERT, TFAP2A, TFAP2E, TFPI2, TGFB2, TGFBR2, TIMP3, TLX1, TLX3, TMEFF2, TNFRSF10A, TNFRSF10C, TNFRSF10D, TNFRSF21, TTC6, VAV2, VIM, WIF1, WRAP73, WSCD2, WWOX, ZAR1, ZFP42, ZIC1, ZIC4, ZIC5, ZMYND10, ZNF154, ZNF415, ZNF566, ZNF577, ZNF677, ZNF814

Column: 12885_2022_9616_MOESM1_ESM.docx-1-Gene
Caption: TaqMan probes designed for mDMRTA2 as well as ACTB were included in Supplementary Table S**1**  Additional file 1
Genes (171): ABCB1, ABCC6, ABCC8, ACTB, ADAM12, ADAMTS1, ADAMTS15, ADAMTS8, AGRN, ALDH1A3, ALPL, ALX4, AMZ1, APBA1, APBA2, APC, BARHL2, BCAR3, BCL2, BNC1, BNIP3, BOLL, BRCA1, BRCA2, CALCA, CAPZB, CBR1, CBR3, CCNA1, CCND2, CD34, CDH1, CDH13, CDKN1C, CDKN2A, CDX2, CFTR, CHAD, CIT, CNTNAP2, COX20, CPT1B, CRYBG1, CXCL12, CYP1B1, CYP26C1, CYTH1, DAPK1, DCC, DDAH2, DISP3, DKK3, DMRTA2, DNM2, DRD4, DRG1, DUOX1, EDNRB, ESR1, EYA4, FADD, FGF12, FHIT, FOXA2, GALC, GATA4, GATA5, GDF10, GDNF, GFRA1, GNAL, GPC5, GREM1, GSTP1, HIC1, HOXA11, HOXA9, HS3ST2, HSPB6, HTR1B, ICAM1, IL20RA, IRX2, ITGA4, KCNAB3, KCNH5, KIF1A, LAMA3, LHX4, LITAF, LY6G5C, MACROH2A1, MAGEA1, MAL, MAP1LC3A, MDFI, MEIS1, MGMT, MSX1, MT1A, MT1G, MTSS1, MYOD1, NKX6-2, NPY, NR2E1, NRCAM, OCLN, OGG1, OPCML, OSR1, OTX1, PAX5, PAX8, PCDH10, PDX1, PENK, PHOX2A, PITX1, PITX2, POPDC1, PPP1R13L, PRDM14, PRRT1, PTGER2, PTPRF, PYCARD, RASSF1, REC8, RFX1, RNF39, RPRM, RSPH9, RUNX1, RUNX3, SALL3, SDCCAG8, SERPINB5, SFRP1, SFRP4, SHOX2, SIM2, SIX1, SIX3, SLC29A1, SLC38A10, SORCS3, SOX1, STAT1, TAC1, TACC2, TAF7, TBX5, TCF21, TERT, TFAP2A, TFAP2E, TIMP3, TMEFF2, TNFRSF10A, TNFRSF10C, TNFRSF10D, TNFRSF21, VAV2, VIM, WIF1, WWOX, ZAR1, ZIC4, ZMYND10, ZNF154

Column: 12885_2022_9616_MOESM1_ESM.docx-2-Gene
Caption: TaqMan probes designed for mDMRTA2 as well as ACTB were included in Supplementary Table S**1**  Additional file 1
Genes (61): ACTB, ADAM32, AGRN, APBA2, BARHL2, BNC1, CALCA, CCND2, CDH13, CDX2, CFTR, CHAD, CMTM2, CYP1B1, DKK3, DMRTA2, DRD4, EYA4, FOXA2, GALC, GATA4, GNAL, GREM1, HOXA9, IRX2, ITGA4, LY6G5C, MAL, MAP1LC3A, MDFI, MEIS1, MT1A, MT1G, MYOD1, NKX6-2, OTX1, PAX5, PAX6, PCDH10, PENK, PHOX2A, PROCA1, PRRT1, PTPRF, RASSF1, REC8, RUNX1, RUNX3, SALL3, SDCCAG8, SEPTIN9, SERPINB5, SIM2, SIX3, SOX1, SPATA32, TACC2, TFAP2A, ZIC4, ZNF154, ZNF814

Column: 12885_2022_9616_MOESM1_ESM.docx-3-GENE
Caption: TaqMan probes designed for mDMRTA2 as well as ACTB were included in Supplementary Table S**1**  Additional file 1
Genes (22): ADAM32, BARHL2, CALCA, CHAD, CMTM2, DMRTA2, DRD4, IRX2, LY6G5C, MEIS1, NKX6-2, OTX1, PENK, REC8, RUNX3, SEPTIN9, SIM2, SOX1, SPATA32, ZIC4, ZNF154, ZNF814

Column: 12885_2022_9616_MOESM1_ESM.docx-4-Gene
Caption: TaqMan probes designed for mDMRTA2 as well as ACTB were included in Supplementary Table S**1**  Additional file 1
Genes (5): CHAD, CMTM2, DMRTA2, DRD4, PENK
